Gene lists read by software from the paper's tables and supplementary files (Rummagene). Names were converted to human gene symbols, whatever the organism studied; row order is not kept.

Genes (6): COX7A2 NDUFB1 NKRF PDHB SDHA SLC25A4
Column: v1.xml-Table_2-Gene_ID

Paper: PMC13794861
